Gene lists read by software from the paper's tables and supplementary files (Rummagene). Names were converted to human gene symbols, whatever the organism studied; row order is not kept.

Genes (9): BLNK, BTK, CD19, CD40LG, CR2, ICOS, IL7R, PRKCD, TNFSF12
Column: MGG3-9-e1552-s001.docx-0-Genes
Caption: preparation, solution hybridization, and bead capture using an antibody defect‐associated immunodeficiency screening panel (Table **S1**)  Table S1  Click here for additional data file

Genes (8): CD19, CD40, IGLL1, IL7R, NFKB2, PIK3R1, PRKCD, TNFRSF13B
Column: MGG3-9-e1552-s001.docx-0-Genes_1
Caption: preparation, solution hybridization, and bead capture using an antibody defect‐associated immunodeficiency screening panel (Table **S1**)  Table S1  Click here for additional data file

Genes (9): AICDA, CD19, CD79A, CD81, CXCR4, IL7R, LRBA, PIK3CD, TCF3
Column: MGG3-9-e1552-s001.docx-0-Genes_2
Caption: preparation, solution hybridization, and bead capture using an antibody defect‐associated immunodeficiency screening panel (Table **S1**)  Table S1  Click here for additional data file

Genes (7): CD19, CD79B, IL7R, MS4A1, PIK3CD, TNFRSF13C, UNG
Column: MGG3-9-e1552-s001.docx-0-Genes_3
Caption: preparation, solution hybridization, and bead capture using an antibody defect‐associated immunodeficiency screening panel (Table **S1**)  Table S1  Click here for additional data file

Paper: PMC7963428
